Paper: PMC5673627
Source: Rummagene, which extracts columns of genes from supplementary tables. Genes are given as human symbols even where the study used another organism, and not in the table's order.

Column: main.nxml--Abbreviation; mmc2.xlsx-Sheet1-Abbreviation
Caption: A list of the 30 TREDs processed by TREDPARSE is provided in **Table 1**  A List of Trinucleotide Repeat Diseases (TREDs) That We Compiled for This StudyDM1DM2DRPLAFXTASFXSFRAXEFRDAHDHDLULDOPMDSBMASCA1SCA2SCA3SCA6SCA7SCA8SCA10SCA12SCA17SCA36EIEE1BPESCCDCCHSHFGHPE5SD5XLMRALS
Genes (25): DLG3, PPP2R2B, TBP, AR, AFF2, CSTB, ATXN10, NOP56, ARX, ATXN1, PABPN1, CACNA1A, DMPK, PHOX2B, HSD11B1, TWNK, ATN1, FOXL2, ZIC2, ATXN3, FXN, RUNX2, ATXN7, CNBP, HTT

Column: mmc2.xlsx-Sheet1-Gene
Caption: “carriers” who are capable of passing a recessive risk allele on to their offspring (**Table S1**)  Table S1. Comparison of STR Disease Prevalence in HLI Samples and the Known Prevalence Estimates Based on Literature Review
Genes (29): JPH3, PABPN1, RUNX2, ATXN3, FOXL2, AR, PHOX2B, DMPK, C9orf72, CSTB, TBP, AFF2, CACNA1A, ATXN10, SOX3, ATXN7, ARX, CNBP, ATN1, ZIC2, ATXN1, PPP2R2B, HTT, NOP56, FXN, FMR1, HOXA13, ATXN2, HOXD13

Column: mmc3.xlsx-hli_20170805_tsv_details-Locus
Caption: Various types of supporting read evidences for the inferred risk individuals are included in **Table S2**  Table S2. Number of Spanning, Partial, Repeat-Only, and Paired-End Reads Identified by TREDPARSE for Each of the 138 Individuals with Risk Alleles
Genes (11): FOXL2, TWNK, ATXN1, CACNA1A, DMPK, PHOX2B, HTT, PABPN1, TBP, AR, RUNX2
